Paper: PMC9413890
Gene lists read by software from the paper's tables and supplementary files (Rummagene). Names were converted to human gene symbols, whatever the organism studied; row order is not kept.

Column: 12890_2022_2119_MOESM1_ESM.docx-0-Only_Genes_co-related_with_METTL3
Caption: The overall survival analysis of FRAS**1**  Additional file 1: Supplementary figures and tables
Genes (74): ACTBL2 ADAM20 AJAP1 AKAP11 ALKAL2 ANAPC4 ANXA8 ATP8B4 BOLA2-SMG1P6 C11orf91 C6orf136 CC2D2B CD276 CHCHD1 CHN1 CNKSR2 COASY CXCL3 DMC1 DNAH1 EHMT2 EIF3L F7 FAM114A2 FAM162A FBXO2 FOXP2 FRRS1 GJA8 GNAI3 HAND1 HIRIP3 HSD17B7 INSL5 INTS6 KATNAL1 KLF8 KLRD1 KRR1 LIN37 MAPK4 MAPK7 MCU METTL13 MISP NDFIP2 ODR4 OR5A1 PDK3 PIK3IP1 PPP1R2B PRSS23 PSAT1 RAI2 SARM1 SERPINB1 SLC22A1 SLC36A2 SMARCD1 SNU13 SRRD STARD7 STK24 SYTL3 TLX3 TRUB1 TSPAN31 TTC17 TTC28 USB1 USP10 VPS13A WDR54 ZNF319

Column: 12890_2022_2119_MOESM1_ESM.docx-0-Only_Genes_co-related_with_YTHDF1
Caption: The overall survival analysis of FRAS**1**  Additional file 1: Supplementary figures and tables
Genes (40): ADGRL3 ATG7 BCAR1 CD9 CDH22 CEP89 CNBD2 CR1L ELF3 ERV3-1 EXOC1L FAM186B FAU GZMM HGD HIGD1B HLA-E IQCH JADE2 KDM7A KLC3 KRTAP27-1 LIN54 LTB4R2 LZTR1 MFNG MICAL1 OR8B8 PAEP PON1 POU5F1B PPM1F PRSS54 SNX9 SPDYE3 TERF2 TPST2 TRAF3 UBR5 ZNF585B

Column: 12890_2022_2119_MOESM1_ESM.docx-0-Genes_co-related_with_METTL3_AND_Genes_co-related_with_YTHDF1
Caption: The overall survival analysis of FRAS**1**  Additional file 1: Supplementary figures and tables
Genes (6): BTNL2 FRAS1 MS4A2 PLA2G3 RPAP3 TAGLN

Column: 12890_2022_Article_2119.nxml--Gene
Caption: qPCR SuperMix (Transgen). The relative expression of each gene was analyzed by the standard **2**  Primers used for quantitative polymerase chain reactionFRAS1METTL3YTHDF1CDONCCND1GAPDH
Genes (6): CCND1 CDON FRAS1 GAPDH METTL3 YTHDF1
